Paper: PMC10929836
Gene lists read by software from the paper's tables and supplementary files (Rummagene). Names were converted to human gene symbols, whatever the organism studied; row order is not kept.

Column: aging-16-205578-s003.xls-Table_S1-Supplementary_Table_2_Related_gene_list_of_proliferation_stemness_and_angiogenesis
Genes (176): ABCG1, ACTRT3, ADH5, AFTPH, ALX1, APLP1, ARHGDIB, ARMC9, ARMCX2, ARRB2, ASCC3, ATP11C, AUNIP, BBS9, BCAT1, BCKDHB, BMPR1A, BOD1, BUB1B, C14orf119, CCDC90B, CCL26, CCNA2, CCNB1, CCNG1, CCR1, CD53, CDC123, CDC25A, CDH6, CENPE, CENPH, CENPI, CHEK2, CMBL, CPSF3, CTSH, CTSS, DACT1, DCUN1D5, DDX1, DEPDC1B, DHX15, DIAPH3, DIMT1, DLGAP5, DNMT3B, DPH3, DTD1, EIF2AK4, EIF2B3, ERCC2, FANCB, FGF2, FST, FYB1, FZD2, GBE1, GDF3, GIMAP1, GIMAP5, GIMAP6, GIMAP7, GIMAP8, GNL2, GPR176, GPX8, H4C3, HAS2, HAT1, HAUS1, HAUS6, HDAC2, HDX, HESX1, HLA-DMB, HLA-DPA1, HLA-DQA1, HLA-DRB5, HMGA2, HTR7, IARS1, ICMT, IGF2BP1, IL10RA, INHBE, IPO5, JUNB, KIF11, KIF20A, KIF23, KIF7, KMT2C, LIN28B, MCM10, MCM4, MCM6, MED20, MIS18A, MLLT6, MMADHC, MRPL3, MS4A7, MSH2, MSH6, MTHFD1L, MTHFD2, MTREX, MXI1, MYCN, NDC80, NMNAT2, NPR3, NREP, NUSAP1, ORC1, OSTC, PAICS, PDE4C, PDHB, PECAM1, PFAS, PILRB, PLAA, PLRG1, POGLUT2, POLE2, PRIM1, PTPRC, PUM3, RAB3B, RAD1, RARS1, RARS2, RCSD1, RGCC, RIOK2, ROR1, RPF2, RRAS2, RSAD2, RTRAF, SAMM50, SAT1, SEC11A, SIRAL1, SKP2, SLC24A1, SLC25A3, SMARCC2, SMIM20, SNRPD3, SNX8, SOHLH2, SPDL1, TARDBP, TBC1D16, TBCE, TET1, TEX10, TM2D2, TMEM273, TNFSF10, TRIM24, TRNT1, TRPC4, TSHZ2, UBE2K, UBXN2A, UGGT2, UTP6, XPOT, XRCC5, XXYLT1, ZBTB20, ZKSCAN7

Column: aging-16-205578-s003.xls-Table_S1-Unnamed_1
Genes (97): ADA, ALB, ANTXR1, BCL11B, BCL2, BTG1, BTG2, C1QA, C1QB, C1QC, C3, CAPN5, CCL2, CCL3, CCN2, CCND1, CCR5, CD3D, CD3G, CD4, CDKN1B, CDKN2A, CNOT7, CORO1A, CSF3, CTNNB1, CXCL12, EDN1, EPO, ESR1, FGF2, FLT4, FLVCR2, FN1, FOS, FOXN1, FZD4, GFAP, GNAQ, HFE, HGF, IFNG, IGF1, IL10, IL2, IL2RB, IL2RG, IL4, IL6, IL7R, JAK2, JAK3, KDR, KRIT1, LRBA, LRRC32, MALT1, MAPK1, MCM2, MKI67, MSH3, NDP, ORAI1, PCNA, PDGFD, PDS5B, PGR, PIK3CA, PPARG, PPARGC1A, PPARGC1B, PPRC1, PRSS23, PTPRC, RAG1, RAG2, RELB, SERPINA3, SERPINE1, SERPINF1, STAT3, STIM1, TFRC, TGFB1, TGFB1I1, TGFB2, THBS1, THY1, TIMP1, TIMP2, TNF, TOB1, TP53, TSPAN12, VEGFA, VTN, ZAP70

Column: aging-16-205578-s003.xls-Table_S1-Unnamed_2
Genes (49): ADGRB1, ADGRB2, ADGRB3, AKT1, ANGPT1, ANGPT2, BAIAP2, CDH5, COL18A1, CTNNB1, CXCL8, DLL4, EGFR, ENG, EPO, FGF1, FGF2, FLT1, FLT4, GDF2, HGF, HIF1A, HPSE, IL6, ISM1, ITGAV, KDR, MAPK1, MMP2, MMP9, NOS3, NRP1, PDGFRB, PECAM1, PGF, PLG, PTGS2, SERPINF1, STAT3, TEK, TGFB1, THBS1, TNF, TP53, TYMP, VASH1, VEGFA, VEGFC, VEGFD
